Paper: PMC8020982 (part 4 of 7)
Gene lists read by software from the paper's tables and supplementary files (Rummagene). Names were converted to human gene symbols, whatever the organism studied; row order is not kept.

Column: media-5.xlsx-bal_Naive_B-Unnamed_0
Genes (1283): ABHD5, ABI1, ABT1, ACAP1, ACOT7, ACP5, ACSL1, ACTB, ACTG1, ACTR3, ADA2, ADAM19, ADAM28, ADAM8, ADAR, ADD3, ADK, AFF3, AGRP, AIDA, AIF1, AIM2, AKAP13, AKR1B1, ALDH1A1, ALDH2, ALDOA, ALOX5, ALOX5AP, ANAPC16, ANAPC5, ANKRD12, ANKRD13A, ANKRD44, ANXA1, ANXA2, ANXA2R, ANXA5, ANXA6, AP2S1, APBB1IP, APEX1, APLP2, APOBEC3A, APOBEC3C, APOBEC3G, APOC1, APOC2, APOE, APOL3, APOL6, AQP9, AREG, ARF5, ARF6, ARHGAP15, ARHGAP17, ARHGAP24, ARHGAP25, ARHGAP4, ARHGAP45, ARHGAP9, ARHGDIB, ARHGEF3, ARID4B, ARID5A, ARID5B, ARL6IP1, ARL6IP5, ARLN, ARPC2, ARPC5L, ASAH1, ATF3, ATF5, ATF7IP, ATOX1, ATP1B1, ATP2A3, ATP2B1, ATP5F1E, ATP5ME, ATP5MF, ATP5MG, ATP5MJ, ATP5MK, ATP5PO, ATP6AP1, ATP6AP2, ATP6V0B, ATP6V0C, ATP6V1B2, ATP6V1E1, ATP6V1F, ATP6V1G1, ATP8A1, ATRX, AXL, B2M, B3GNT2, BAG1, BANF1, BANK1, BASP1, BATF, BAZ1A, BBLN, BCAP31, BCAS4, BCL11A, BCL2, BCL2A1, BIN1, BIRC3, BLNK, BLOC1S1, BLVRB, BRD2, BRI3, BRK1, BST2, BTF3, BTG1, BTG2, BTN3A2, C12orf75, C1GALT1, C1QA, C1QB, C1QBP, C1QC, C1orf162, C5AR1, CACNA1A, CALHM6, CALM1, CALM2, CALR, CAMK1D, CANX, CAPG, CAPZB, CARD11, CASP1, CAT, CCDC32, CCDC50, CCDC69, CCDC85B, CCDC88A, CCL2, CCL3, CCL3L1, CCL4, CCL4L2, CCL5, CCL7, CCL8, CCND2, CCNI, CCNL1, CCR1, CCR6, CCR7, CCRL2, CCT7, CD14, CD163, CD19, CD1C, CD1D, CD22, CD24, CD27, CD2AP, CD300E, CD302, CD37, CD38, CD40, CD44, CD47, CD48, CD52, CD53, CD55, CD59, CD63, CD68, CD69, CD74, CD79A, CD79B, CD81, CD82, CD83, CD9, CD99, CDC37, CDC42, CDKN1A, CDKN1B, CEBPB, CEBPD, CES1, CFD, CFLAR, CHCHD2, CHD1, CHD2, CHST12, CHTF8, CIRBP, CKLF, CKS2, CLEC12A, CLEC2D, CLEC7A, CLIC1, CMPK2, CNBP, CNN2, CNP, CNPPD1, CNPY3, COBLL1, COMMD6, COPS9, CORO1A, COTL1, COX16, COX17, COX5A, COX6B1, COX7A2, COX7B, COX7C, COX8A, COXFA4, COXFA4L3, CPNE5, CPVL, CR2, CREG1, CREM, CRIP1, CRYBG1, CSK, CST3, CSTA, CSTB, CTNNB1, CTSB, CTSC, CTSD, CTSH, CTSL, CTSS, CTSZ, CXCL10, CXCL11, CXCL16, CXCL2, CXCL8, CXCL9, CXCR3, CXCR4, CXCR5, CYB561A3, CYBA, CYBC1, CYLD, CYP27A1, CYP51A1, CYTH1, CYTIP, DAB2, DAPP1, DAZAP2, DBNL, DCK, DDOST, DDX5, DDX60, DDX60L, DEF6, DEFB1, DEK, DERL3, DMAC1, DNAH8, DNAJA1, DNAJC10, DNAJC15, DNAJC4, DNPH1, DOCK10, DOCK8, DOK2, DOP1A, DPYSL2, DRAP1, DSTN, DTX3L, DUSP1, DUSP2, DUSP6, DYNC1I2, DYNLL1, DYNLT1, EAF2, EBI3, EEF1A1, EEF1B2, EEF1D, EEF2, EGR1, EGR2, EHD4, EIF1, EIF1AY, EIF2AK2, EIF2S2, EIF3E, EIF3F, EIF3G, EIF3H, EIF3L, EIF3M, EIF4A2, EIF4B, EIF5A, ELF1, ELOB, ELOC, ELOF1, ELOVL5, EMB, EMP1, EMP3, ENDOD1, ENSA, EPC1, EPS15, EPSTI1, EREG, ERP29, ESRRA, ETNK1, ETV6, EVI2B, EVL, EWSR1, EXOC2, EXOSC9, EZR, FAABTP, FAAP20, FABP4, FABP5, FAM107B, FAM177A1, FAM3C, FAS, FBP1, FBXO6, FBXO7, FCER1G, FCGR1A, FCGR2A, FCGR2B, FCGR3A, FCGRT, FCHSD2, FCMR, FCN1, FCRL3, FCRL4, FCRL5, FCRLA, FDFT1, FGD2, FIBP, FKBP11, FKBP2, FLOT1, FLOT2, FNBP1, FNDC3B, FNIP2, FOS, FOSB, FPR1, FPR3, FTH1, FTL, FUS, FUT8, FYB1, GAA, GABARAP, GADD45B, GAPDH, GAPT, GBP1, GBP2, GBP4, GBP5, GCC2, GCH1, GCHFR, GDI2, GK, GLIPR2, GLUL, GMFG, GMIP, GNA13, GNG5, GPBP1, GPNMB, GPR180, GPR183, GPSM3, GPX4, GRB2, GRN, GSTK1, GSTO1, GSTP1, GTF2B, GTF2E2, GYPC, H1-4, H2AZ1, H3-3A, H3-3B, H4C3, HAVCR2, HCLS1, HCST, HDAC9, HELB, HELZ2, HERC5, HERPUD1, HES4, HEXA, HEXB, HHEX, HIF1A, HLA-A, HLA-B, HLA-C, HLA-DMA, HLA-DMB, HLA-DOA, HLA-DOB, HLA-DPA1, HLA-DPB1, HLA-DQA1, HLA-DQA2, HLA-DQB1, HLA-DRA, HLA-DRB1, HLA-DRB5, HLA-E, HLA-F, HM13, HMGA1, HMGN1, HMGN4, HMOX1, HNMT, HNRNPA1, HNRNPA2B1, HNRNPA3, HNRNPDL, HNRNPF, HNRNPH3, HNRNPU, HSBP1, HSD17B11, HSH2D, HSP90AA1, HSP90AB1, HSP90B1, HSPA1A, HSPA5, HSPA8, HSPB1, HSPD1, HSPE1, HVCN1, ICAM3, ID2, ID3, IDH2, IDH3A, IDI1, IDO1, IER2, IER3, IFI16, IFI27, IFI30, IFI35, IFI44, IFI44L, IFI6, IFIH1, IFIT1, IFIT2, IFIT3, IFIT5, IFITM1, IFITM2, IFITM3, IFT57, IGFBP4, IGSF6, IKZF3, IL10RA, IL15RA, IL16, IL1RN, IL6, IMP3, INHBA, INPP5D, INSIG1, IRAG2, IRF1, IRF2, IRF4, IRF7, IRF8, ISG15, ISG20, ITGA4, ITGB1, ITGB7, ITM2B, ITSN2, JAK1, JAML, JCHAIN, JMJD1C, JUN, JUNB, JUND, KAT2A, KDELR2, KDM5A, KHDRBS1, KIAA0040, KIF20B, KIF2A, KLF2, KLF4, KLF6, KMT2E, KPNB1, L3HYPDH, LACTB, LAIR1, LAMP1, LAMP2, LAMTOR1, LAMTOR4, LAP3, LAPTM4A, LAPTM5, LAT2, LBH, LCP1, LCP2, LDHA, LGALS1, LGALS3, LGALS3BP, LGALS9, LGMN, LHFPL2, LILRB4, LIMD2, LIMS1, LIPA, LITAF, LMNB1, LNPEP, LPL, LRBA, LRP1, LRPAP1, LSM2, LSM7, LSP1, LST1, LTA, LTA4H, LTB, LY6E, LY86, LY96, LYN, LYPLA1, LYSMD2, LYZ, MACROD2, MACROH2A1, MAFB, MAN2B1, MAP3K8, MAP4, MAP4K1, MARCKS, MARCKSL1, MARCO, MARF1, MAT2B, MAX, MBNL1, MCEMP1, MCL1, MCM5, MCOLN2, MCUB, MDH1, MEF2A, MEF2C, MGAT1, MGST2, MGST3, MIA3, MICOS10, MIF, MIS18BP1, MKRN1, MNDA, MOB1A, MPG, MPLKIP, MPP1, MRC1, MRPL44, MRPS25, MRPS6, MS4A1, MS4A4A, MS4A6A, MS4A7, MSR1, MT-ATP6, MT-ATP8, MT-CO1, MT-CO2, MT-CO3, MT-CYB, MT-ND1, MT-ND2, MT-ND3, MT-ND4, MT-ND4L, MT-ND5, MT-ND6, MT1X, MT2A, MTG1, MTHFD2, MTSS1, MX1, MX2, MYC, MYCBP2, MYD88, MYDGF, MYL12A, MYL6, MYOF, MZB1, MZT2A, N4BP2L2, NAA25, NACA, NAMPT, NAP1L1, NAPA, NAPSA, NASP, NCF1, NCF2, NCF4, NCOA3, NCR3, NDUFA1, NDUFA11, NDUFA13, NDUFA3, NDUFA7, NDUFB1, NDUFB2, NDUFB8, NDUFC2, NDUFS5, NEDD8, NENF, NEXN, NFE2L2, NFKB1, NFKBIA, NFKBIE, NFKBIZ, NFYC, NHP2, NIN, NINJ1, NIPA2, NIPBL, NME2, NMI, NONO, NOP10, NOP53, NPC2, NPM1, NR3C1, NR4A1, NR4A2, NRROS, NSD3, NT5C, NT5C3A, NUB1, NUP214, NUPR1, NUTF2, OAS1, OAS2, OAS3, OASL, OCIAD2, ODC1, OGT, OLR1, OPTN, ORAI2, ORMDL1, OSTC, OTUB1, P2RY10, P4HB, PABPC1, PALM2AKAP2, PARP1, PARP10, PARP12, PARP14, PARP15, PARP9, PAX5, PCBP1, PCBP2, PCGF5, PCM1, PDCD6, PDE4B, PDIA3, PDIA6, PDLIM1, PDXK, PEA15, PEBP1, PET100, PFDN5, PFN1, PGAM1, PHB2, PHF11, PHLDA2, PHYKPL, PI4K2B, PIK3AP1, PIKFYVE, PILRA, PIM1, PIM2, PIM3, PKIG, PLA2G7, PLAAT3, PLAAT4, PLAUR, PLBD1, PLCG2, PLD3, PLD4, PLEK, PLEKHF2, PLEKHG1, PLEKHJ1, PLEKHO1, PLIN2, PLSCR1, PLXDC2, PMAIP1, PML, PNISR, PNOC, PNP, PNPLA6, PNPT1, PNRC1, PNRC2, POLD4, POLR2L, POMP, POU2AF1, POU2F2, PPA1, PPARG, PPIA, PPIB, PPM1K, PPP1CA, PPP1CB, PPP1CC, PPP1R15A, PPP1R16B, PPP1R18, PPP2R1A, PPP2R2A, PPP3CC, PPT1, PRDX1, PRKAG2, PRKCB, PRKD2, PRKD3, PRMT1, PRR13, PSAP, PSIP1, PSMA2, PSMA3, PSMA5, PSMA6, PSMA7, PSMB10, PSMB2, PSMB3, PSMB8, PSMB9, PSME1, PSME2, PTDSS1, PTMS, PTPN1, PTPN6, PTPN7, PTPRC, PTPRCAP, PTPRE, PYCARD, QRSL1, RAB10, RAB1B, RAB24, RAB29, RAB31, RAB8B, RABEP2, RABGAP1L, RAC1, RAC2, RACK1, RALA, RALGPS2, RAN, RASAL3, RASGRP3, RB1, RBBP6, RBCK1, RBM39, RBM47, RBMS1, RBP4, RBPJ, RCSD1, REL, RELB, RERE, RESF1, RETN, REX1BD, RFTN1, RFX5, RGCC, RGL1, RGS1, RGS10, RGS19, RGS2, RHBDF2, RHEB, RHEX, RHOA, RHOB, RHOF, RHOH, RIC3, RIGI, RIPOR2, RNASE1, RNASE6, RNASEK, RNASET2, RNF13, RNF130, RNF19A, RNF213, RNPS1, ROMO1, RPL10, RPL10A, RPL12, RPL13, RPL13A, RPL14, RPL15, RPL17, RPL18, RPL18A, RPL19, RPL21, RPL22L1, RPL23, RPL23A, RPL26, RPL27, RPL27A, RPL28, RPL29, RPL3, RPL30, RPL31, RPL32, RPL34, RPL35, RPL35A, RPL36, RPL36A, RPL37, RPL37A, RPL38, RPL4, RPL41, RPL5, RPL6, RPL7, RPL7A, RPL8, RPL9, RPLP0, RPLP1, RPLP2, RPS10, RPS11, RPS12, RPS14, RPS15, RPS15A, RPS16, RPS17, RPS18, RPS19, RPS2, RPS20, RPS21, RPS23, RPS24, RPS25, RPS26, RPS27, RPS27A, RPS27L, RPS29, RPS3, RPS3A, RPS4X, RPS4Y1, RPS5, RPS6, RPS7, RPS8, RPS9, RPSA, RSAD2, RSF1, RSRP1, RTCB, RTN3, RTN4, RTP4, RUNX3, S100A10, S100A11, S100A13, S100A4, S100A6, S100A8, S100A9, SAMD9, SAMD9L, SAMSN1, SASH3, SAT1, SCAMP2, SCARB2, SCD, SCIMP, SCLT1, SCML4, SDCBP, SDF2L1, SDS, SEC11A, SEC11C, SEC61B, SEC61G, SEC62, SECISBP2L, SEL1L3, SELENOH, SELENOS, SELL, SEMA4D, SEMA7A, SEPTIN1, SEPTIN6, SEPTIN7, SEPTIN9, SERBP1, SERF2, SERPINA1, SERPINB1, SERPINB9, SERPING1, SESN3, SETX, SF1, SF3A1, SF3A2, SF3B2, SF3B4, SGK1, SH3BGRL, SH3BGRL3, SH3BP5, SHFL, SHKBP1, SIDT1, SIGLEC10, SIPA1L1, SIRPA, SKP1, SLAMF7, SLC11A1, SLC25A6, SLC2A3, SLC38A1, SLC44A2, SLCO2B1, SLFN5, SLIRP, SMARCA5, SMARCB1, SMARCC1, SMC6, SMCHD1, SMDT1, SMIM14, SMIM30, SMU1, SNAP23, SND1, SNRPA, SNRPB, SNX10, SNX2, SNX20, SNX6, SOCS1, SOCS3, SOD2, SP100, SP110, SP140, SPATS2L, SPCS3, SPI1, SPIB, SPOP, SPP1, SQSTM1, SRGN, SRP14, SRSF1, SRSF10, SRSF11, SRSF4, SRSF7, SSB, SSR2, SSR4, ST6GAL1, ST8SIA4, STAMBPL1, STAP1, STAT1, STAT2, STAT3, STAT6, STK17A, STK17B, STK4, STMN1, STX7, STXBP2, SUB1, SUPT16H, SWAP70, SYK, SYNE1, SYNGR2, SYNRG, SYPL1, SYTL1, TAF1D, TAGAP, TAGLN2, TANK, TAOK1, TAP1, TAPBP, TBC1D5, TBCA, TCEA1, TCEAL8, TCF4, TCF7L2, TENT5A, TESC, TESPA1, TFEB, TFRC, TGFBI, TGFBR2, TGM2, THRAP3, TIMP1, TIMP2, TKT, TLR10, TLR7, TMBIM4, TMEM109, TMEM123, TMEM131L, TMEM140, TMEM154, TMEM156, TMEM243, TMEM258, TMEM50A, TMSB10, TMSB4X, TMX1, TNF, TNFAIP3, TNFAIP8, TNFRSF13B, TNFRSF13C, TNFRSF14, TNFSF10, TNFSF13B, TNIP1, TOMM7, TOP1, TOR3A, TPI1, TPM3, TPM4, TPR, TPT1, TRADD, TRAF3IP3, TRAF5, TRAFD1, TRANK1, TREM1, TREM2, TRIM21, TRIM22, TRIM25, TRIM69, TRIR, TSC22D3, TSC22D4, TSPAN3, TSPO, TTN, TUBA1A, TUBA1B, TUBA1C, TUT4, TXN, TXNIP, TYMP, TYROBP, U2SURP, UBA52, UBA7, UBB, UBC, UBE2D2, UBE2D3, UBE2I, UBE2J1, UBE2L6, UBE2N, UBL5, UBXN1, UNC119, UNC93B1, UPP1, UQCR10, UQCR11, UQCRB, UQCRQ, USP15, USP18, UVRAG, UXT, VAMP5, VAMP8, VCP, VIM, VKORC1, VMO1, VOPP1, VPREB3, VSIG4, WARS1, WAS, WASF2, WASHC4, WDFY1, WDFY4, WIPF1, WSB1, XAF1, XRCC6, XRN1, YBX1, YBX3, YWHAB, YWHAZ, ZBP1, ZBTB20, ZBTB32, ZBTB38, ZC3HAV1, ZDHHC21, ZFP36, ZFP36L1, ZNF107, ZNF267, ZNF292, ZNF92, ZNFX1, ZNG1B

Column: media-5.xlsx-bal_CD8_T-Unnamed_0
Genes (1442): AAMDC, ABCG1, ABHD5, ABI3, ABRACL, ABT1, ACADVL, ACAP1, ACER3, ACO1, ACP1, ACP5, ACTB, ACTG1, ACTN1, ACTN4, ACTR2, ACTR3, ADA, ADA2, ADAM19, ADAMTSL4, ADAR, ADD3, ADISSP, ADSL, AGPAT2, AGRP, AIF1, AIP, AKNA, AKR1A1, AKR1C3, ALAS1, ALDH2, ALDOA, ALOX5, ALOX5AP, AMFR, ANKRD12, ANKRD44, ANLN, ANP32A, ANP32B, ANP32E, ANXA2, ANXA2R, ANXA5, ANXA6, AP2S1, APBB1IP, APIP, APLP2, APOBEC3A, APOBEC3C, APOBEC3G, APOBEC3H, APOC1, APOC2, APOE, APOL6, APRT, ARAP2, ARF1, ARF5, ARGLU1, ARHGAP15, ARHGAP4, ARHGAP45, ARHGAP9, ARHGDIA, ARHGDIB, ARHGEF1, ARHGEF3, ARID4B, ARID5A, ARID5B, ARIH2, ARL2, ARL4C, ARL6IP1, ARL6IP6, ARPC1B, ARPC4, ARPC5, ARPC5L, ASAH1, ASF1A, ASF1B, ASPM, ATAD2, ATOX1, ATP1B1, ATP1B3, ATP2A3, ATP5F1B, ATP5F1C, ATP5F1D, ATP5MC2, ATP5MJ, ATP5MK, ATP5PB, ATP5PO, ATP6AP1, ATP6AP2, ATP6V0B, ATP6V0C, ATP6V0D1, ATP6V0E1, ATP6V0E2, ATP6V1E1, ATP6V1F, ATRX, AXL, B2M, B4GALT1, BACC1, BAG1, BAK1, BANF1, BATF, BAX, BAZ1A, BAZ1B, BCAP31, BCL11B, BCL2A1, BCL3, BCL7B, BDP1, BHLHE40, BHLHE41, BIN1, BIN2, BIRC3, BLOC1S1, BLVRA, BLVRB, BOLA3, BPTF, BRCA2, BRD2, BRI3, BST1, BST2, BTF3, BTF3L4, BTG3, BTN3A2, BUB3, C12orf57, C12orf75, C1GALT1, C1QA, C1QB, C1QBP, C1QC, C1orf162, C1orf56, C21orf91, CACYBP, CALM1, CALM2, CALM3, CALR, CAMK4, CAMP, CAP1, CAPG, CAPN2, CAPZA2, CAPZB, CARD16, CARHSP1, CASP3, CAT, CBLB, CCDC167, CCDC85B, CCDC88A, CCL18, CCL2, CCL23, CCL3, CCL3L1, CCL4, CCL4L2, CCL5, CCL7, CCL8, CCNA2, CCND2, CCND3, CCNI, CCT2, CCT3, CCT6A, CCT7, CD14, CD151, CD163, CD164, CD2, CD226, CD247, CD27, CD302, CD320, CD37, CD38, CD3D, CD3E, CD3G, CD44, CD48, CD5, CD52, CD59, CD6, CD63, CD68, CD69, CD7, CD70, CD74, CD81, CD86, CD8A, CD8B, CD9, CD96, CD99, CDC37, CDC42, CDCA2, CDCA4, CDCA5, CDCA7, CDCA8, CDK2AP2, CDK6, CDKN1B, CDT1, CEBPB, CEBPD, CELF2, CENPE, CENPF, CENPU, CEP57, CERS6, CES1, CFD, CFL1, CFLAR, CHCHD2, CHD9, CHMP3, CHMP4A, CHP1, CHST12, CIRBP, CISH, CKAP2L, CKLF, CLDN7, CLDND1, CLEC12A, CLEC2B, CLEC2D, CLEC4A, CLEC7A, CLIC1, CLIC3, CLIC4, CLSPN, CLTB, CMPK2, CMTM6, CNBP, CNIH4, CNN2, CNP, CNPY2, COMT, COPE, COPRS, CORO1A, CORO1C, COTL1, COX16, COX5A, COX6A1, COX8A, COXFA4, COXFA4L3, CPE, CPEB4, CPNE1, CPVL, CREBZF, CREG1, CREM, CRIP1, CRTAP, CSK, CSNK2B, CST3, CST7, CSTA, CSTB, CTLA4, CTNNB1, CTSA, CTSB, CTSC, CTSD, CTSH, CTSL, CTSS, CTSW, CTSZ, CXCL10, CXCL16, CXCL8, CXCR3, CXCR6, CYB5A, CYB5B, CYB5R3, CYBA, CYBB, CYBC1, CYCS, CYFIP2, CYLD, CYP27A1, CYTIP, DAB2, DBI, DCXR, DDIT4, DDOST, DDX39A, DDX60, DDX60L, DEF6, DENND2D, DHFR, DHRS3, DMAC1, DNAJB1, DNAJC15, DNAJC9, DNASE2, DNMT1, DNPH1, DPP4, DPYSL2, DRAP1, DST, DSTN, DTX3L, DUSP1, DUSP2, DUSP4, DUT, DYNC1I2, DYNLL1, DYNLT1, EBPL, ECE1, ECH1, EEF1A1, EEF1B2, EEF1D, EEF2, EFHD2, EID1, EIF1AY, EIF2AK2, EIF2S2, EIF3E, EIF3F, EIF3G, EIF3M, EIF4EBP1, EIF4H, EIF5A, ELF1, ELOB, ELOVL5, EMB, EMD, ENDOD1, ENO1, ENSA, ENY2, EPB41, EPC1, EPSTI1, ERH, ESD, ESRRA, ETS1, EVI2B, EVI5, EVL, EWSR1, EZH2, EZR, FABP4, FABP5, FAM111B, FAM177A1, FANCI, FAS, FASLG, FBL, FBP1, FBXO5, FBXO6, FCER1G, FCGR1A, FCGR2A, FCGR3A, FCGRT, FCMR, FEN1, FEZ2, FHL1, FKBP11, FKBP2, FKBP8, FLOT1, FLT3LG, FN1, FNBP1, FOLR3, FOS, FRMD4B, FTH1, FTL, FURIN, FYB1, FYN, GAA, GALM, GAPDH, GATA3, GBP1, GBP2, GBP4, GBP5, GCA, GCH1, GCHFR, GCNT1, GIMAP4, GIMAP6, GIMAP7, GINS2, GLA, GLDN, GLRX, GLUL, GNG2, GNG5, GNLY, GOLIM4, GPBP1, GPCPD1, GPI, GPNMB, GPR171, GPR174, GPR25, GPRIN3, GPX4, GRAP2, GRB2, GRN, GSN, GSTK1, GSTO1, GTF3A, GTF3C6, GUK1, GUSB, GYG1, GZMA, GZMB, GZMH, GZMK, GZMM, H1-2, H1-3, H1-4, H1-5, H2AC11, H2AC12, H2AC16, H2AC17, H2AC20, H2AC21, H2AX, H2AZ1, H2AZ2, H2BC18, H2BC9, H3-3B, H3C10, H3C2, H3C3, H3C7, H3C8, H4C3, HAPLN3, HAVCR2, HCK, HCLS1, HCST, HDAC1, HELB, HELZ2, HERC5, HERC6, HEXA, HEXB, HIF1A, HIGD1A, HIGD2A, HINT1, HIPK2, HLA-A, HLA-C, HLA-DMA, HLA-DMB, HLA-DPA1, HLA-DPB1, HLA-DQA1, HLA-DQA2, HLA-DQB1, HLA-DRA, HLA-DRB1, HLA-DRB5, HLA-E, HM13, HMGA1, HMGB2, HMGN1, HMGN3, HMGN4, HNMT, HNRNPA0, HNRNPA1, HNRNPA2B1, HNRNPA3, HNRNPC, HNRNPDL, HNRNPF, HNRNPH1, HNRNPK, HNRNPLL, HNRNPR, HNRNPU, HNRNPUL1, HOPX, HP, HPGD, HPRT1, HSD17B11, HSH2D, HSP90AA1, HSP90AB1, HSP90B1, HSPA1A, HSPA1B, HSPA5, HSPA8, HSPB1, HSPD1, HSPE1, HTATSF1, ICAM3, ICOS, ID2, ID3, IDH2, IER2, IER3, IER3IP1, IFI16, IFI27, IFI30, IFI35, IFI44, IFI44L, IFI6, IFIH1, IFIT1, IFIT2, IFIT3, IFIT5, IFITM1, IFITM2, IFITM3, IFNG, IFNGR1, IGF1, IGFBP2, IGSF6, IKZF1, IKZF3, IL10RA, IL1RN, IL2RA, IL2RB, IL32, IL7R, ILF2, ILF3, IMPDH2, INHBA, INO80E, IPCEF1, IQGAP1, IQGAP3, IRF1, IRF4, IRF7, ISG15, ISG20, ITGA1, ITGA4, ITGAE, ITGB1, ITGB2, ITGB7, ITK, ITM2A, ITM2B, ITM2C, JAK1, JAK3, JAML, JUN, JUNB, KCNA3, KCTD12, KHDRBS1, KIAA0040, KIF20B, KIF21A, KIF2A, KIFC1, KLF6, KLRC1, KLRD1, KMT2A, KMT2E, KNL1, KRAS, KRT10, KRTCAP2, LAG3, LAIR1, LAMP1, LAMP2, LAMP3, LAMTOR1, LAMTOR2, LAMTOR4, LAMTOR5, LAP3, LAPTM4A, LAPTM5, LAT, LBH, LBR, LCK, LCP1, LCP2, LDHA, LDHB, LEPROT, LGALS1, LGALS3, LGALS3BP, LIG1, LIMD2, LIME1, LIPA, LMNA, LMNB1, LNPEP, LPIN2, LPL, LRBA, LRP1, LRPAP1, LRRC59, LSM2, LSM7, LSP1, LST1, LTA, LTA4H, LTB, LY6E, LY86, LY96, LYZ, MAGOH, MAP4K1, MARCHF1, MARCO, MAT2B, MATK, MBP, MCEMP1, MCL1, MCM2, MCM3, MCM4, MCM5, MCM7, MCOLN1, MCOLN2, MDH1, MDH2, MEA1, METTL26, MFSD1, MGST1, MGST2, MGST3, MICB, MICOS10, MIER1, MIF, MKI67, MMADHC, MME, MNDA, MPG, MRC1, MRPL10, MRPL23, MRPL37, MRPL52, MRPS24, MRPS34, MRPS6, MS4A4A, MS4A6A, MS4A7, MSN, MSR1, MSRB2, MT-ATP6, MT-ATP8, MT-CO1, MT-CO2, MT-CO3, MT-CYB, MT-ND1, MT-ND2, MT-ND3, MT-ND4, MT-ND4L, MT-ND5, MT-ND6, MT1E, MT1G, MT1X, MT2A, MTG1, MTHFD2, MTPN, MX1, MX2, MYCBP2, MYDGF, MYH9, MYL12A, MYL6, MZB1, MZT2A, MZT2B, N4BP1, NACA, NAMPT, NANS, NAP1L4, NAPA, NASP, NCAPD3, NCAPG, NCAPH, NCEH1, NCF2, NCOA3, NCOR1, NCOR2, NDC80, NDUFA11, NDUFA12, NDUFA13, NDUFA6, NDUFA7, NDUFAB1, NDUFB1, NDUFB11, NDUFB8, NDUFB9, NDUFC2, NDUFV1, NDUFV2, NEDD8, NEIL3, NENF, NFATC2, NFKBIA, NHERF1, NINJ1, NKG7, NME2, NMI, NMT1, NOL7, NONO, NOP10, NOP58, NPC2, NPDC1, NPM1, NPTN, NRDC, NSD2, NSD3, NSRP1, NT5C, NT5C3A, NUB1, NUCKS1, NUCLEOLIN, NUDT1, NUDT21, NUP210, NUP214, NUPR1, NUTF2, OAS1, OAS2, OAS3, OASL, OAZ1, OCIAD2, ODC1, ODF2L, OGFR, OGFRL1, OGT, OLR1, OPTN, OSBPL11, OSCAR, OTUB1, OXCT1, OXNAD1, PAFAH1B1, PALM2AKAP2, PAPSS1, PARK7, PARP1, PARP10, PARP14, PARP8, PARP9, PAXX, PCBP1, PCBP2, PCED1B, PCLAF, PCM1, PCOLCE2, PDAP1, PDCD1, PDCD5, PDE4B, PDE4D, PDIA3, PDIA6, PDLIM1, PECAM1, PET100, PFDN1, PFDN5, PFKP, PFN1, PGAM1, PGD, PHB2, PHF11, PHF19, PHLDA1, PHLDA3, PIK3R1, PIM1, PIM2, PLAAT3, PLAAT4, PLAC8, PLAUR, PLBD1, PLD3, PLEKHB2, PLEKHF1, PLIN2, PLP2, PLSCR1, PLXDC2, PMAIP1, PML, PMS2, PNN, PNPLA6, PNPT1, PNRC2, POLR1H, POLR2E, PPA1, PPARG, PPDPF, PPIA, PPIB, PPIC, PPM1G, PPM1K, PPP1CA, PPP1CB, PPP1R15A, PPP1R18, PPP3CC, PPP4C, PPP4R2, PPT1, PRC1, PRDM1, PRDX1, PRDX2, PRELID1, PRF1, PRKACB, PRKCH, PRKD2, PRMT1, PRPF40A, PRRC2C, PSAP, PSAT1, PSIP1, PSMA2, PSMA4, PSMA5, PSMA6, PSMA7, PSMB10, PSMB2, PSMB3, PSMB8, PSMB9, PSMC5, PSMD8, PSME1, PSME2, PSTPIP1, PTGES3, PTMS, PTPMT1, PTPN12, PTPN22, PTPN6, PTPN7, PTPRC, PTPRCAP, PTTG1, PTTG1IP, PUF60, PYCARD, PYHIN1, QSOX1, RAB11B, RAB13, RAB1A, RAB1B, RAB27A, RAB29, RAB31, RAB32, RAB5IF, RAB7A, RAC1, RAC2, RACK1, RAD21, RALA, RALBP1, RALY, RAN, RANBP1, RASAL3, RBBP6, RBBP8, RBCK1, RBIS, RBL2, RBM17, RBM3, RBM8A, RBMX, RBP4, RBPJ, RCSD1, RDX, RELB, RESF1, RETN, RFC1, RGCC, RGL4, RGS1, RGS10, RHEB, RHOF, RHOG, RHOH, RIGI, RIPOR2, RNASE6, RNASEH2A, RNASEH2B, RNASET2, RNF130, RNF167, RNF187, RNF19A, RNF213, RNH1, RNPEP, RNPS1, ROCK1, ROMO1, RORA, RPA1, RPL10A, RPL12, RPL13, RPL13A, RPL14, RPL15, RPL17, RPL18, RPL18A, RPL19, RPL21, RPL22L1, RPL23, RPL24, RPL26, RPL27, RPL27A, RPL28, RPL29, RPL30, RPL31, RPL35A, RPL36, RPL36A, RPL37, RPL37A, RPL38, RPL39, RPL4, RPL41, RPL5, RPL6, RPL7, RPL7A, RPL8, RPLP0, RPLP1, RPLP2, RPS10, RPS11, RPS12, RPS13, RPS15A, RPS17, RPS20, RPS21, RPS23, RPS24, RPS26, RPS27, RPS27L, RPS28, RPS29, RPS3, RPS3A, RPS4X, RPS4Y1, RPS5, RPS7, RPS8, RPSA, RRM1, RSAD2, RSF1, RSRP1, RTN3, RTN4, RTP4, RTRAF, RUNX3, S100A10, S100A11, S100A13, S100A4, S100A6, S100A8, S100A9, SAE1, SAMD3, SAMD9, SAMD9L, SAMSN1, SARAF, SASH3, SAT1, SCCPDH, SCD, SCML4, SCP2, SCPEP1, SDCBP, SDHA, SEC11A, SEC11C, SEC13, SEC61B, SEC61G, SEC62, SELENOS, SELL, SELPLG, SEM1, SEMA4D, SEPTIN1, SEPTIN6, SEPTIN7, SEPTIN9, SERBP1, SERF2, SERPINA1, SERPINB6, SERPINB9, SERPING1, SETX, SF1, SF3A2, SF3B1, SF3B2, SF3B4, SFPQ, SFT2D1, SFXN1, SGK1, SGMS2, SH2D1A, SH2D2A, SH3BGRL, SH3BGRL3, SH3KBP1, SHFL, SHISA5, SHMT2, SHTN1, SIGIRR, SIRPG, SIT1, SKAP1, SKAP2, SLA2, SLAMF1, SLBP, SLC11A1, SLC15A3, SLC16A3, SLC25A24, SLC25A3, SLC25A5, SLC2A3, SLC38A1, SLC38A5, SLC39A10, SLC3A2, SLC71A2, SLC7A5, SLC7A7, SLCO2B1, SLFN12L, SLFN5, SLTM, SMARCA5, SMARCE1, SMC1A, SMC3, SMC4, SMC5, SMCHD1, SMCO4, SMIM14, SMIM30, SNRPA, SNRPB, SNRPD2, SNRPD3, SNRPF, SNRPG, SNU13, SNX10, SNX2, SNX3, SNX6, SOCS1, SOD2, SORT1, SP100, SP110, SP140, SPG21, SPI1, SPINT2, SPOCK2, SPP1, SPTAN1, SRGN, SRM, SRP9, SRRM1, SRSF1, SRSF10, SRSF11, SRSF3, SRSF4, SRSF5, SRSF7, SS18L2, SSNA1, SSR2, STAMBPL1, STAT1, STAT4, STING1, STK17A, STK17B, STK4, STMN1, STOML2, STXBP2, SUB1, SUMF2, SUMO3, SUN2, SUPT16H, SURF4, SUSD3, SVIL, SYNE1, SYNE2, SYNRG, SYTL2, TADA3, TAF15, TAF1D, TAGLN2, TANK, TAOK1, TAOK3, TAP1, TBC1D10C, TBCA, TBCB, TBX21, TC2N, TCEA1, TCEAL3, TCEAL4, TCEAL8, TCF7L2, TENT5C, TERF2IP, TESC, TESPA1, TFRC, TGFBI, TGM2, TGOLN2, THBS1, THEMIS, THOC3, THRAP3, TIGIT, TIMM17B, TIMP1, TIMP2, TIPIN, TKT, TLE5, TMA7, TMBIM4, TMBIM6, TMC8, TMEM106C, TMEM109, TMEM219, TMEM256, TMEM50A, TMEM59, TMPO, TMSB10, TMSB4X, TNFAIP3, TNFAIP8, TNFRSF18, TNFRSF1B, TNFRSF4, TNFSF10, TNFSF13B, TNFSF14, TNIP1, TNNI2, TOMM5, TOP2A, TOX, TPI1, TPM3, TPM4, TPP1, TPR, TPX2, TRABD, TRAF3IP3, TRAFD1, TRANK1, TRAPPC1, TRAT1, TREM1, TREM2, TRIM21, TRIM22, TRIM25, TRIM26, TRMT112, TSC22D3, TSC22D4, TSPAN3, TSPAN5, TSPO, TSTD1, TTC39C, TUBA1B, TUBA1C, TUBA4A, TUBB, TUBB4B, TUBB6, TUFM, TWF2, TXN, TXNIP, TYMP, TYMS, TYROBP, UBA52, UBALD2, UBB, UBC, UBE2D2, UBE2D3, UBE2E2, UBE2F, UBE2I, UBE2L6, UBE2N, UPP1, UQCR10, UQCR11, UQCRQ, USP1, USP15, USP18, UTRN, VAMP5, VAMP8, VCP, VDAC1, VEGFB, VIM, VKORC1, VMO1, VPS29, VPS35, VSIG4, WARS1, WAS, WDR1, WIPF1, XAF1, XBP1, XCL1, XCL2, XRCC6, XRN1, YARS1, YBX1, YBX3, YWHAH, YWHAQ, YWHAZ, ZAP70, ZBP1, ZEB2, ZFP36, ZFP36L1, ZFP36L2, ZNF107, ZNF683, ZNFX1, ZYX

Column: media-5.xlsx-bal_Int_MoMa-Unnamed_0
Genes (1088): ABCA1, ABCG1, ABHD12, ABHD5, ABI3, ACAA1, ACO1, ACOT2, ACOT7, ACOT9, ACP2, ACP5, ACSL1, ACTB, ACTG1, ACTR2, ACTR3, ADA2, ADAMTSL4, ADAR, ADGRE5, ADH5, ADIPOR1, ADISSP, ADM, ADTRP, AGPAT2, AGRP, AHNAK, AK2, AKIRIN2, AKR1A1, AKR1B1, AKR1C3, ALAS1, ALDH1A1, ALDH2, ALDH3A2, ALDOA, ALOX5, ALOX5AP, ANKRD22, ANOS1, ANXA1, ANXA4, ANXA5, AP1S2, APEX1, APIP, APLP2, APOBEC3A, APOC1, APOC2, APOE, AQP9, ARF1, ARF5, ARF6, ARHGAP18, ARHGDIB, ARL4C, ARL6IP1, ARL8A, ARL8B, ARLN, ARPC1B, ARPC4, ATF3, ATF5, ATG3, ATOX1, ATP13A3, ATP1B1, ATP5F1E, ATP5IF1, ATP5MC2, ATP5MC3, ATP5MG, ATP5MJ, ATP5PD, ATP5PO, ATP6AP2, ATP6V0C, ATP6V1F, ATP6V1G1, ATRAID, AXL, AZI2, B2M, B3GNT2, B4GALT5, BANF1, BAX, BAZ1A, BBLN, BCL2A1, BEX3, BEX4, BHLHE40, BHLHE41, BLOC1S1, BLOC1S2, BLVRA, BNIP3L, BRI3, BRK1, BSG, BST2, BTG1, BTK, C1QA, C1QB, C1QC, C1orf162, C1orf56, C3AR1, C5AR1, CALHM6, CALM1, CALM2, CALM3, CALR, CAPG, CAPN2, CAPZA1, CARD16, CASP1, CAT, CBR1, CCDC85B, CCDC88A, CCDC90B, CCL18, CCL2, CCL23, CCL3, CCL3L1, CCL4, CCL4L2, CCL7, CCL8, CCNI, CCNL1, CCPG1, CCR1, CCRL2, CD14, CD151, CD163, CD164, CD274, CD300E, CD300LF, CD302, CD36, CD37, CD38, CD4, CD40, CD44, CD46, CD47, CD48, CD52, CD55, CD59, CD63, CD68, CD69, CD72, CD74, CD81, CD82, CD83, CD84, CD9, CD99, CDC37, CDC42, CDC42EP3, CDKN1A, CEBPB, CEBPD, CES1, CFD, CFLAR, CHCHD10, CHLSN, CHMP4B, CIAO2A, CIMAP1B, CITED2, CKLF, CLEC12A, CLEC2B, CLEC4A, CLIC1, CLU, CMC2, CMPK2, CMTM7, CNBP, CNDP2, CNPY3, COA6, COMMD6, COMMD9, COMT, COPS9, COQ2, CORO1A, CORO1B, COX14, COX6A1, COX7C, COXFA4, COXFA4L3, CPE, CPEB4, CREG1, CREM, CRIP1, CRTAP, CSF2RB, CST3, CSTA, CSTB, CTNNB1, CTSB, CTSC, CTSD, CTSH, CTSL, CTSS, CXCL10, CXCL11, CXCL16, CXCL2, CXCL3, CXCL8, CXCL9, CXCR4, CYB5A, CYB5R3, CYBA, CYP1B1, CYP27A1, CYRIB, CYSTM1, DAB2, DBNDD2, DCXR, DDAH2, DDHD1, DDIT3, DDOST, DDX17, DDX21, DDX3X, DDX5, DDX60L, DECR1, DEFB1, DEK, DEMA1, DLD, DMAC1, DNAJA1, DNAJC15, DNASE2, DOK2, DPEP2, DPYSL2, DRAM1, DRAM2, DRAP1, DSE, DST, DSTN, DTX3L, DUSP1, DUSP6, DYNLT1, ECH1, EDEM2, EEF1A1, EEF2, EHD4, EIF1, EIF2AK2, EIF3E, EIF4A2, EIF4EBP1, EIF4G2, ELF1, ELOB, ELOC, EML4, EMP1, EMP3, ENO1, EPN1, EPSTI1, EREG, ERH, ERP29, ESRRA, ETHE1, ETS2, ETV6, EVI2B, EVL, EZR, FABP4, FABP5, FAM162A, FAM177A1, FBP1, FCER1G, FCGR1A, FCGR2A, FCGR3A, FCGRT, FCN1, FFAR4, FGD2, FGL2, FGR, FIS1, FKBP8, FLNA, FLOT1, FN1, FNDC3B, FNIP2, FOLR3, FOS, FOSB, FPR1, FPR2, FPR3, FTH1, FTL, FUCA1, FXYD6, FYB1, G0S2, GAA, GABARAP, GADD45B, GAPDH, GBP1, GBP2, GBP4, GBP5, GCH1, GCHFR, GGA2, GIMAP4, GK, GLRX, GLUL, GM2A, GMFG, GMPR, GNA13, GNB2, GNG10, GNG5, GNPTG, GPD1, GPNMB, GPR183, GPR65, GPRIN3, GRB2, GRINA, GRN, GSN, GSTK1, GSTO1, GSTP1, GTF2B, GYPC, H1-0, H1-10, H2AC19, H2AC6, H2AJ, H3-3A, H3-3B, H4C3, HACD4, HAMP, HAVCR2, HCAR2, HCK, HCST, HDDC2, HEBP1, HELZ2, HERC5, HES4, HEXA, HEXB, HIF1A, HIGD2A, HLA-A, HLA-B, HLA-C, HLA-DMA, HLA-DMB, HLA-DPA1, HLA-DPB1, HLA-DQA1, HLA-DQA2, HLA-DQB1, HLA-DQB2, HLA-DRA, HLA-DRB1, HLA-DRB5, HLA-E, HLA-F, HM13, HMGA1, HMGB2, HMGN1, HMGN2, HMGN3, HMOX1, HNMT, HNRNPH1, HNRNPU, HP, HPS5, HPSE, HSBP1, HSD17B11, HSP90AA1, HSP90B1, HSPA1A, HSPA5, HSPA8, HVCN1, ICAM1, ICAM2, ID2, ID3, IDO1, IER2, IER3, IFI16, IFI27, IFI27L2, IFI30, IFI35, IFI44, IFI44L, IFI6, IFIH1, IFIT1, IFIT2, IFIT3, IFITM1, IFITM2, IFITM3, IFNGR2, IGFBP2, IGFLR1, IL10RA, IL1B, IL1R2, IL1RN, IL27, IL4I1, INHBA, INSIG1, IQGAP1, IRAK1, IRF1, IRF2, IRF7, ISCU, ISG15, ISG20, ITGAX, ITM2B, JAK1, JAML, JPT1, JUN, JUNB, JUND, KLF10, KLF2, KLF4, KLF6, KLHDC8B, KMO, KRTCAP2, LAMP2, LAMTOR1, LAMTOR2, LAMTOR4, LAP3, LCP2, LDHA, LDHB, LGALS1, LGALS3BP, LGALS9, LGMN, LHFPL2, LILRA5, LILRB1, LILRB2, LILRB4, LIMA1, LIMS1, LIPA, LITAF, LPL, LRP1, LRPAP1, LSM10, LSM6, LST1, LTA4H, LY6E, LY86, LYN, LYSMD2, LYZ, MAFB, MAN2B1, MAP1LC3B, MAP3K8, MARCHF1, MARCKS, MARCO, MCEMP1, MCL1, MCUB, MDH1, MDK, MEA1, METRNL, MFSD1, MGAT1, MGST2, MGST3, MICOS13, MIDN, MIF, MIF4GD, MIIP, MINK1, MIS18BP1, MLF2, MLX, MME, MMP19, MNDA, MOB1A, MPP1, MRC1, MRPL17, MRPL27, MRPL34, MRPL40, MRPL43, MRPL54, MRPL57, MRPS18C, MS4A4A, MS4A6A, MS4A7, MSR1, MT-ATP6, MT-ATP8, MT-CO1, MT-CO2, MT-CO3, MT-CYB, MT-ND1, MT-ND2, MT-ND3, MT-ND4, MT-ND4L, MT-ND5, MT-ND6, MT1A, MT1E, MT1F, MT1G, MT1H, MT1M, MT1X, MT2A, MTHFD2, MTLN, MX1, MX2, MXD1, MYADM, MYD88, MYDGF, MYL12A, MYOF, N4BP2L2, NAA38, NADK, NAGK, NAMPT, NAP1L1, NAPA, NBPF14, NCF1, NCF2, NCF4, NCOA7, NCSTN, NDUFA11, NDUFA12, NDUFA13, NDUFA2, NDUFB1, NDUFB3, NDUFB7, NDUFB8, NDUFC1, NDUFC2, NDUFS5, NDUFV2, NECTIN2, NEDD8, NENF, NEXN, NFE2L2, NFKBIA, NFKBIZ, NHLRC3, NINJ1, NME2, NMI, NOP53, NPC2, NR1H2, NR1H3, NR3C1, NRBF2, NRIP1, NT5C3A, NUCB1, NUPR1, OAS1, OAS2, OAS3, OASL, OAZ1, OLR1, OPTN, OSBPL1A, OSCAR, OTUB1, OTUD1, P2RX4, P2RX7, PABPC1, PARP10, PARP12, PARP14, PARP9, PARVG, PCBP1, PCBP2, PCOLCE2, PDE4DIP, PDIA3, PDIA6, PDK4, PDLIM1, PDXK, PEBP1, PECAM1, PET100, PFDN5, PFN1, PGAM1, PGD, PHACTR4, PHB1, PHF11, PHLDA2, PHLDA3, PILRA, PIM1, PIM3, PLA2G15, PLA2G7, PLAAT3, PLAAT4, PLAC8, PLAUR, PLBD1, PLD3, PLEK, PLEKHO1, PLSCR1, PLXDC2, PML, PNPLA6, PNRC1, POLD4, POLR2L, POMP, PPARG, PPCS, PPDPF, PPIA, PPIB, PPIC, PPP1CB, PPP1R15A, PPP1R18, PPT1, PRDX1, PRELID1, PRPF38B, PRR13, PRSS21, PSAP, PSMA2, PSMA6, PSMA7, PSMB10, PSMB6, PSMB8, PSMB9, PSME2, PTAFR, PTGER2, PTMS, PTPMT1, PTPRE, PTTG1IP, PYCARD, PYURF, RAB10, RAB13, RAB1A, RAB20, RAB24, RAB31, RAB5IF, RAB8A, RABAC1, RABGAP1L, RACK1, RALA, RASAL2, RASSF4, RBCK1, RBIS, RBM47, RBMS1, RBP4, RBX1, RELB, RETN, REX1BD, RGCC, RGL1, RGS1, RGS10, RGS19, RHBDD2, RHOA, RHOB, RHOG, RIGI, RIPK2, RMDN3, RNASE1, RNASEK, RNASET2, RNF114, RNF130, RNF19B, RNF213, RPL10, RPL10A, RPL11, RPL12, RPL13, RPL13A, RPL14, RPL15, RPL17, RPL18A, RPL21, RPL22, RPL23, RPL23A, RPL24, RPL26, RPL27, RPL27A, RPL28, RPL29, RPL3, RPL30, RPL31, RPL32, RPL34, RPL35, RPL35A, RPL36A, RPL37A, RPL38, RPL39, RPL4, RPL41, RPL5, RPL6, RPL7, RPL9, RPLP1, RPLP2, RPS10, RPS11, RPS13, RPS14, RPS15, RPS15A, RPS16, RPS17, RPS18, RPS19, RPS2, RPS20, RPS23, RPS24, RPS25, RPS26, RPS27, RPS27A, RPS29, RPS3, RPS3A, RPS4X, RPS5, RPS6, RPS8, RPS9, RRAGC, RRBP1, RSAD2, RSL1D1, RSL24D1, RTCB, RTN3, RTP4, S100A10, S100A11, S100A12, S100A13, S100A4, S100A8, S100A9, S100P, SAMD9, SAMD9L, SAMSN1, SAP18, SARAF, SAT1, SCARB2, SCCPDH, SCD, SCIMP, SCP2, SCPEP1, SDCCAG8, SDS, SEC11A, SEC61B, SEC61G, SELENOH, SELENOK, SELENOW, SEM1, SEPTIN11, SEPTIN4, SERPINA1, SERPINB1, SERPINB2, SERPINB6, SERPINB9, SERPING1, SERTAD1, SGK1, SH3BGRL, SH3BGRL3, SHFL, SHISA5, SHTN1, SIDT2, SIGLEC1, SIGLEC7, SKP1, SLAMF7, SLAMF8, SLC11A1, SLC15A3, SLC25A37, SLC25A6, SLC27A3, SLC2A3, SLC31A1, SLC31A2, SLC38A2, SLC39A8, SLC3A2, SLCO2B1, SLIRP, SLPI, SMCHD1, SMCO4, SMIM30, SNRPC, SNX10, SNX2, SNX3, SNX6, SOCS1, SOCS3, SOD2, SP100, SP110, SPARC, SPCS3, SPHK1, SPI1, SPN, SPP1, SQSTM1, SRGAP2, SRGN, SRSF3, SSB, SSU72, STAB1, STAC, STAC3, STAP1, STAT1, STAT2, STAT3, STMN1, STOM, STX11, STXBP2, SUB1, SUMO2, SUPT4H1, SVIL, SYNGR2, TAGAP, TAGLN2, TAOK1, TAP1, TASL, TAX1BP1, TBC1D4, TBCA, TCEA3, TCEAL8, TCF7L2, TCIRG1, TCN2, TENT5A, TFEC, TFPT, TFRC, TGFB1, TGFBI, TGFBR2, TGM2, TGOLN2, THEMIS2, TIMP1, TIMP2, TIPE2, TKT, TLE5, TLR2, TMA7, TMBIM4, TMBIM6, TMED10, TMEM140, TMEM14C, TMEM167A, TMEM176A, TMEM176B, TMEM179B, TMEM219, TMEM35B, TMEM50A, TMSB10, TMSB4X, TNF, TNFAIP3, TNFAIP6, TNFRSF1B, TNFSF10, TNFSF13, TNFSF13B, TNNI2, TOMM5, TOMM7, TPI1, TPM3, TPM4, TPT1, TREM1, TREM2, TRIM14, TRIM21, TRIM22, TRIR, TRMT112, TSC22D3, TSPAN3, TSPAN4, TSPO, TUBA1B, TUBA1C, TXN, TXNIP, TYMP, TYROBP, UBA52, UBALD2, UBB, UBC, UBE2D3, UBE2J1, UBE2L6, UCP2, UPP1, UQCR10, UQCR11, UQCRB, USP18, VAMP5, VAMP8, VASP, VAT1, VCAN, VIM, VKORC1, VMO1, VPS29, VSIG4, VTI1B, WARS1, WASHC1, WBP2, WDR83OS, WIPF1, WSB1, XAF1, XBP1, XRN1, YWHAZ, ZBP1, ZC3HAV1, ZEB2, ZFP36, ZFP36L1, ZFP36L2, ZNF385A, ZNF706, ZNFX1, ZNG1B, ZYX
